Gene lists read by software from the paper's tables and supplementary files (Rummagene). Names were converted to human gene symbols, whatever the organism studied; row order is not kept.

Genes (10): INSIG1, CCL2, PPP2R1A, FADS2, TOP2A, NOS1, CYP1A1, ENC1, MVD, C3
Column: jvs-23-e90-s004.xls-jvs-23-e90-s004-Supplementary_Table_4_Sequences_of_primers_used_for_quantitative_polymerase_chain_reaction_in_pig
Caption: validation. Premier Primer 5 (Sigma-Aldrich, USA) was used to design specialized primers for qRT-PCR (**Supplementary Table 4**)  Supplementary Table 4Sequences of primers used for quantitative polymerase chain reaction in pig

Paper: PMC9715385
